Paper: PMC10101284
Gene lists read by software from the paper's tables and supplementary files (Rummagene). Names were converted to human gene symbols, whatever the organism studied; row order is not kept.

Column: medi-102-e33219.nxml--Gene
Caption: to search for related miRNA and improve the understanding of gene expression regulation (Table **1**)  A summary of miRNAs that regulate hub genesCCT4HSP90AA1NCLPABPC1YBX1
Genes (5): NUCLEOLIN, YBX1, CCT4, PABPC1, HSP90AA1
